Paper: PMC9612565
Source: Rummagene, which extracts columns of genes from supplementary tables. Genes are given as human symbols even where the study used another organism, and not in the table's order.

Column: pone.0274700.s001.xlsx-Timeliness-Unnamed_1; pone.0274700.s001.xlsx-Timeliness-Unnamed_18; pone.0274700.s001.xlsx-Data_Avaialbility_Completeness-Facility_Name; pone.0274700.s001.xlsx-Verification_Factor_VF-Unnamed_1
Caption: Supporting information file containing the study data (sample size by each study arm, by study sites, total malaria cases tested, by time point etc.) and analysis.(XLSX)  Click here for additional data file
Genes (10): C2, C3, C4A, C5, C6, C7, GLOD4, PSMA2, PSMB1, TBX5
